Paper: PMC9559116
Source: Rummagene, which extracts columns of genes from supplementary tables. Genes are given as human symbols even where the study used another organism, and not in the table's order.

Column: 41467_2022_33547_MOESM5_ESM.xlsx-IntS13IP_ConIP_Nuc_Nuc_Cyt-Unnamed_5
Caption: Finally, to address the possibility of an ‘Integrator-independent’ function for INTS1**3**  Supplementary Data 3
Genes (365): INTS5, INTS10, KRT1, HRNR, ABCB7, TCOF1, EYS, PIK3C2A, HNRNPK, KRT33B, CELSR3, ENTPD6, NR2F1, KHSRP, RPS14, EXTL1, RPS15A, RPS8, RPL22, SRSF3, ZFHX4, LRP8, RPS5, TPP1, NELL2, DDX42, SPINK5, INTS13, RPL14, ACTN4, XRCC6, ACTN1, PHKA1, HSPA9, ADAMTSL2, PHGDH, DDX21, HNRNPC, ERH, HSPA5, PRUNE2, RP1L1, TOX3, KRT8, PCBP2, PODN, NOTCH2, RPL35, H2BC12L, RPL10A, MYO9A, SPTBN1, MACF1, KRT77, OBSCN, FLNB, RPS25, SMARCA4, ALDH1A1, FAT4, HNRNPA1, RPS6, KMT2D, SRP14, EEF1A1, MALRD1, VIM, PLIN4, CENPE, RPL4, RPS15, RPL9, NEXN, RPL8, KRT17, PSMB6, RAD54L2, MGAT5B, ACSM2A, RBM44, TRIM28, ZFHX2, KIF7, PLCB1, RPS11, LIMA1, DTHD1, NUCLEOLIN, HNRNPD, ZNF655, TRIM21, RPS3, COLEC11, MYBBP1A, GPAT2, TRAK2, MYLK, LRP12, LGALS9, RNPS1, CNOT12, HNRNPH1, LTBP3, HNRNPUL1, PROX1, AKAP9, TUBA4A, MIA3, PRPF6, SBSN, KIAA0586, USP44, NTN4, MEGF10, MEGF6, RAPGEFL1, BCLAF1, UNC80, INTS9, PON1, KRT9, COMP, C3, KMT2B, CORIN, INTS1, XPO1, BOD1L1, PLXNB1, HSPA13, SHOX2, MYH9, FAM91A1, SNX27, FAT1, PKHD1L1, RPS13, C1QC, SNRPD1, C5, HNRNPM, MYCBP2, CNTF, PWWP3B, RPL37A, KRT6A, DLGAP4, ZNF281, DDX17, BBC3, SRSF1, RPL17, NVL, ILF2, USP47, XIRP2, LMNTD2, CAPZA1, ACTB, DDX54, INTS15, KLHL25, RPL30, MYH1, AHNAK, THRAP3, TOP1, RPL28, PCCA, RPLP2, SI, PRKDC, TNR, KRT3, SENP5, FBN2, MT1X, HNRNPDL, ACTG1, LAMA1, KRT2, FLNC, SSBP2, AMOTL2, ATRX, HNRNPU, FN1, ZMYND8, COL10A1, MT4, GARRE1, FLG2, CAPZB, RPL13A, F2, EIF3C, SEMA6D, GCN1, PCBP1, FAM193A, IRS4, H1-10, AHNAK2, PRSS1, GAPDH, RNF213, RPGR, COL4A1, HNRNPR, EHBP1L1, GSN, TLR9, DOCK7, LILRB3, TTLL11, ZZEF1, NUMA1, HSPD1, HNRNPA2B1, FLNA, SYNE1, POLR1A, CRYBG3, ILF3, HNRNPA3, FBN3, FHL3, HMGB2, FGD5, RPS27A, RUVBL1, CCT2, PHAX, NPAS3, RPL3, RPL10, PLCE1, KRT6C, ZNF592, SWT1, RAD50, INTS14, DLST, HYDIN, MYL6, KRT18, VLDLR, ZNF326, ESYT1, RNH1, INTS4, SLC24A1, ARF5, DCD, DSG1, LRP3, RBM25, TTN, TMEFF1, CASZ1, FHL2, TUBA1B, BLTP3B, CEP128, FBN1, ARL1, PFKP, LAMA3, KRT16, TUBB6, H1-0, KRT6B, RPS18, LAMA5, TEX54, KRT5, HSPA1B, TLN2, GRN, COL5A1, INTS6L, TRRAP, MAGED4, CDH20, SATL1, GPR155, RPL6, RUVBL2, RPL11, ADGRL2, INTS8, RPL12, INTS3, MYT1, RPS24, ARHGAP32, SCARF1, HNRNPL, UTP20, TOP2A, JUP, COL4A3, ZC3H4, SMC1A, ZSWIM9, WDR11, RPL7A, FBL, TRIP12, PPP2R1A, TUBB, SPTAN1, RNF19B, COL23A1, MCCC2, CTSB, ALB, DBN1, SCRT1, TGM1, RPL7, COL22A1, TMEM102, HSPA8, INTS7, STAG2, DHX9, RPLP0, MATR3, PPP2CB, IKZF1, ZNF687, TUBB4B, LRP2, PLEC, LRP1, ZBTB41, KRT10, TENM3, RPS16, PTBP1, GPR62, NOTCH1, THBS2, INTS11, H1-4, DSP, INTS2, INTS6, LAMB1, KRT7, KARS1, EIF4A1, KRT14, LRP1B, RPS4X, HECTD1, ATRN, CCT4, DMD, LTBP2, DSC1, RPS7, TPM2, PIWIL4

Column: 41467_2022_33547_MOESM4_ESM.xlsx-Sheet1-Gene_Name
Caption: cells treated with each siRNA and used DESeq to determine differential expression (Supplementary Data **2**)  Supplementary Data 2
Genes (389): AP4S1, RAB5A, ELK3, CENPC, IQCK, MDGA1, FGF5, SPATA17, DMRTA1, ABCA3, ANXA6, CCDC136, SOCS4, BMP4, RAB9A, PDHX, AIMP1, P3H3, NID1, NKAPD1, ANLN, PHLPP2, CDIN1, ZBTB6, TMEM134, ATP13A2, EXT2, ATP6V0D1, GASK1B, DENND2A, ADGRG1, BAZ1A, PNPLA7, NPPB, MICAL2, SDC3, EVA1B, HARS1, PANX1, AGO2, PDIA4, CIMAP3, NME2, SLC7A7, PHOSPHO2, JUP, SRPX, TPI1, E2F7, CDKN2B, NDUFB5, EPHB2, ZNF329, NDC80, MTLN, HBS1L, DIO2, DCLK1, IRF3, SDCBP, CCDC30, CFAP53, ARHGAP22, ZCWPW1, DRC11, SNTB1, CFAP206, CCDC85A, LYPLAL1, CDC45, MOCS1, ALDOA, MKI67, CFAP58, ZNF75A, CIRSR, GPAA1, AOPEP, LZTFL1, ITGB8, ACADM, DDO, OAF, ID4, MLKL, OFD1, SOCS2, SLC7A8, SLC16A4, SNX7, C8orf58, DNAI7, RETREG1, PHF14, SHC3, ASB9, SACK1D, HROB, YES1, MAT2B, SULF1, H2BC5, CELF4, ADAM19, IGSF23, CIT, LMOD1, RIPOR2, KIFAP3, AIRIM, TVP23B, NT5E, CYP1A2, DRC9, PERP, RBM43, ARSI, KIF2C, SVIP, UNC5B, GSTA4, SDC4, SPNS2, GNPDA1, CDCA8, DACH1, MEX3A, BAZ2B, SLC19A1, FMNL3, LRRIQ1, CCNB1, ZNF608, ITGA5, ZCCHC2, CCN3, KCND2, SEL1L3, XXYLT1, GOPC, ACTR6, QSOX1, EI24, PLAU, SPEF2, SPATA6L, SDC1, PRSS12, MTOR, DRC2, BIRC5, DDX55, UBTD1, TTC21A, MST1R, TTF1, NUP210, BPGM, SPACA9, DYNC2LI1, GNG12, ZNF396, MCM5, VPS4B, STAC3, DNAL1, DNAJC22, C1RL, MCM3, FGF7, DNAJB4, DMD, TACC3, ARRB1, IVL, COBLL1, PPP1R9A, PODXL, PPM1N, H2AC6, SCARB1, IL18, CMTM3, TXNIP, SMPD3, GANAB, TGFB2, PIERCE1, SHC1, STARD3NL, PLOD3, C6orf62, PALMD, CRYAB, KCTD8, PBLD, IGFBP5, ODF2L, PARD3B, SFRP4, HMGN5, EXOC5, GLCCI1, MYOZ2, LRPAP1, PRC1, DGKZ, RAPGEF2, CMTM8, ARL4A, APLF, LRRC46, GCLC, USP5, FILIP1L, CARD10, DCDC2, ANAPC10, KLF9, ADGRE5, RFX5, LIMK1, VTN, BCR, AMTN, CNIH3, CCDC80, INHBA, GCLM, FSAF1, RGS7BP, ST6GAL1, PKD2, PLEKHB1, CA11, PAPSS2, IL33, MIF4GD, TNFRSF11B, RBM24, NUP93, PPHLN1, CREB5, IFT57, NFYB, CASTOR2, HMOX1, FOXN3, CMSS1, ROBO4, CCL20, MYBL2, RBM34, LRP2BP, ENKUR, TRIQK, TENT5C, TNNT1, INSIG1, CCDC181, FGD1, INTS13, B4GALT4, MMP24, CCNF, TGFB1, HINT3, SSPN, DICER1, TDG, ZRSR2, EXTL3, GJA1, ELL2, CLBA1, LRIG1, FOSL1, SORL1, AMOT, MT1F, GCH1, RAPGEF1, WWC2, HMGXB4, CAMK2B, FBN2, ABTB3, SAV1, HMGA2, ANGPTL2, PRSS16, FOXM1, CYB5D1, DYRK3, SLC16A2, CCDC191, VGLL3, SSTR1, MSN, KPNA2, GLIS1, IQCJ-SCHIP1, RNF128, ANO8, SFXN4, RMDN1, DDX43, IFT38, OSBPL1A, TMED10, FST, ITPR3, SSB, COL18A1, CMTM6, DCK, ELF3, IL6, SCAP, GRB7, CDH1, HKDC1, SPAG16, PCLO, AKAP5, BMP6, TTLL12, NSRP1, PKM, MLPH, TGM2, CFAP96, TMED5, CFAP300, BBOF1, HTT, CENPF, SNRNP40, MAP3K3, RIDA, ENDOV, EIF4EBP1, LRRC23, MME, SERPINB2, PTDSS1, DYNC2I1, MED11, LRRC1, ADCYAP1, BBS4, ADAMTS5, PLXND1, AFG1L, CYP1B1, MTRFR, OGDHL, ALOX12B, APOLD1, RNF146, PSMD2, WNT2B, PTX3, FUNDC1, SLC24A1, ALDH1A3, SAMD15, PTK2B, KRCC1, NETO2, NFE2L2, ITGA3, SLC35A1, ATG2A, KCNMA1, SLC27A4, BCAS2, DCAF17, ZNF766, AK7, ULK4, ARID5B, MECR, CTSH, SMPD1, CCDC170, DNAI4, FAM151B, EVC

Column: 41467_2022_33547_MOESM4_ESM.xlsx-Sheet2-Gene
Caption: cells treated with each siRNA and used DESeq to determine differential expression (Supplementary Data **2**)  Supplementary Data 2
Genes (27): IFT57, KIFAP3, BBS4, CFAP206, PKD2, TTC21A, ODF2L, DNAL1, DRC2, AK7, CIMAP3, SPATA6L, DRC11, DRC9, CFAP53, CCDC181, ENKUR, SPAG16, IFT38, DYNC2I1, CFAP58, DNAI4, DCDC2, SPACA9, BBOF1, OFD1, DYNC2LI1

Column: 41467_2022_33547_MOESM10_ESM.xlsx-Figure_4a-Unnamed_16
Genes (14): INTS5, INTS1, INTS3, INTS10, INTS7, INTS13, INTS4, INTS8, INTS6, INTS2, INTS9, INTS11, INTS12, INTS14
